Gene lists read by software from the paper's tables and supplementary files (Rummagene). Names were converted to human gene symbols, whatever the organism studied; row order is not kept.

Genes (12): IRF8, ADAP1, CALN1, GAPDH, FIGNL1, CDH13, IKZF1, FBXO31, MAPK9, USP10, THAP7, TMEM9
Column: v1.xml-Table_1-Genes

Paper: PMC3465468
